Paper: PMC11911931
Source: Rummagene, which extracts columns of genes from supplementary tables. Genes are given as human symbols even where the study used another organism, and not in the table's order.

Column: HEM3-9-e70098-s001.docx-3-Gene
Genes (12): CCR7, CD80, CDK1, CDK2, ICAM1, IL6, KLF2, MMP9, MS4A1, NOTCH2, PLK1, YWHAZ
